Paper: PMC7503882
Source: Rummagene, which extracts columns of genes from supplementary tables. Genes are given as human symbols even where the study used another organism, and not in the table's order.

Column: ijms-21-06320.nxml--Gene
Caption: list of the genes whose mutations have been associated with ACM is shown in **Table 1**  List of ACM causal genesDesmosomePKP2DSPDSG2DSC2JUPAdherens JunctionCTNNA3CDH2Cytoskeletal/Nuclear StructureLMNADESFLNCTMEM43TTNIon TransportRYR2SCN5APLNCytokineTGFB3
Genes (16): CDH2 CTNNA3 DES DSC2 DSG2 DSP FLNC JUP LMNA PKP2 PLN RYR2 SCN5A TGFB3 TMEM43 TTN
